Source: Rummagene, which extracts columns of genes from supplementary tables. Genes are given as human symbols even where the study used another organism, and not in the table's order.

Genes (7): GLMN, ITGB1, GRB2, HSPD1, ITPR3, PROCR, PTPN22
Column: pone.0036205.s003.xlsx-Sheet1-Unnamed_10
Caption: remaining clusters not discussed in detail here can be found in the supplementary material (**Table S1**)  Overview of the 33 regions for which comparative evolutionary analysis was performed. For each region, number of disease-associated variants according to genotype-phenotype classification, number of genes, HGNC identifiers and complex phenotype associations are shown. In addition, recently reported targets of positive selection with immune related functions are highlighted and the individual populations for which strong signs of recent selection (iHS>2.5) could be observed.(XLSX)  Click here for additional data file

Paper: PMC3351447
